Paper: PMC3785415
Gene lists read by software from the paper's tables and supplementary files (Rummagene). Names were converted to human gene symbols, whatever the organism studied; row order is not kept.

Column: pone.0076220.nxml--Unnamed_0
Caption: DAVID with the classification stringency at the highest setting [19,20] (Tables S2 and S3). **Table 1**  Expression of mitochondrial membrane proteins in cancer progression cells relative to 10AGeneNDUFA13SDHBUQCRC1UQCRC2COX2ATP5A1ATP5BATP5HATP5OVDAC1VDAC2VDAC3
Genes (12): ATP5F1A ATP5F1B ATP5PD ATP5PO MT-CO2 NDUFA13 SDHB UQCRC1 UQCRC2 VDAC1 VDAC2 VDAC3
